Source: Rummagene, which extracts columns of genes from supplementary tables. Genes are given as human symbols even where the study used another organism, and not in the table's order.

Genes (1515): ABCA1, ABCA10, ABCA12, ABCA13, ABCA2, ABCA3, ABCA4, ABCA5, ABCA6, ABCA7, ABCA8, ABCA9, ABCB1, ABCB10, ABCB11, ABCB4, ABCB5, ABCB6, ABCB7, ABCB8, ABCB9, ABCC1, ABCC10, ABCC11, ABCC12, ABCC2, ABCC3, ABCC4, ABCC5, ABCC6, ABCC8, ABCC9, ABCD1, ABCD2, ABCD3, ABCD4, ABCF2, ABCG1, ABCG2, ABCG4, ABCG5, ABCG8, ABHD12, ABHD6, ACTN2, ACTN4, ADAMTS8, ADRA1D, ADRA2A, ADRB2, AHCYL1, AHNAK, AKAP6, AKAP9, AKR1C4, ALG10B, AMBP, AMIGO1, ANK2, ANK3, ANKH, ANKRD36C, ANO1, ANO10, ANO2, ANO3, ANO4, ANO5, ANO6, ANO7, ANO8, ANO9, ANXA6, AP1B1, AP1G1, AP2M1, AP2S1, AP3B2, AP3D1, AP3S1, APOA1, APOA2, APOA4, APOA5, APOB, APOC4, APOD, APOE, APOF, APOL1, APOL3, APOM, APP, AQP1, AQP10, AQP11, AQP12A, AQP12B, AQP2, AQP3, AQP4, AQP5, AQP6, AQP7, AQP8, AQP9, ARC, ARFGAP3, ARPP19, ARV1, ASIC1, ASIC2, ASIC3, ASIC4, ASIC5, ATOX1, ATP10A, ATP10B, ATP10D, ATP11A, ATP11B, ATP11C, ATP12A, ATP13A1, ATP13A2, ATP13A3, ATP13A4, ATP13A5, ATP1A1, ATP1A2, ATP1A3, ATP1A4, ATP1B1, ATP1B2, ATP1B3, ATP1B4, ATP2A1, ATP2A2, ATP2A3, ATP2B1, ATP2B2, ATP2B3, ATP2B4, ATP2C1, ATP2C2, ATP4A, ATP4B, ATP5F1A, ATP5F1B, ATP5F1C, ATP5F1D, ATP5F1E, ATP5MC1, ATP5MC2, ATP5MC3, ATP5ME, ATP5MF, ATP5MG, ATP5MGL, ATP5PB, ATP5PD, ATP5PF, ATP5PO, ATP6AP1, ATP6V0A1, ATP6V0A2, ATP6V0A4, ATP6V0B, ATP6V0C, ATP6V0D1, ATP6V0D2, ATP6V0E1, ATP6V0E2, ATP6V1A, ATP6V1B1, ATP6V1B2, ATP6V1C1, ATP6V1C2, ATP6V1D, ATP6V1E1, ATP6V1E2, ATP6V1F, ATP6V1G1, ATP6V1G2, ATP6V1G3, ATP6V1H, ATP7A, ATP7B, ATP8A1, ATP8A2, ATP8B1, ATP8B2, ATP8B3, ATP8B4, ATP9A, ATP9B, AZGP1, AZIN2, BAX, BCL2, BCL2A1, BEST1, BEST2, BEST3, BEST4, BSG, BSND, C2CD2L, CAB39, CABP2, CABP4, CACNA1A, CACNA1B, CACNA1C, CACNA1D, CACNA1E, CACNA1F, CACNA1G, CACNA1H, CACNA1I, CACNA1S, CACNA2D1, CACNA2D2, CACNA2D3, CACNA2D4, CACNB1, CACNB2, CACNB3, CACNB4, CACNG1, CACNG2, CACNG3, CACNG4, CACNG5, CACNG6, CACNG7, CACNG8, CALCR, CALCRL, CALHM1, CALHM2, CALHM3, CALHM4, CALHM5, CALHM6, CALM1, CALM2, CALM3, CAMK2D, CAPN1, CAPS2, CASQ1, CASQ2, CATSPER1, CATSPER2, CATSPER3, CATSPER4, CATSPERB, CATSPERD, CATSPERE, CATSPERG, CATSPERZ, CAV1, CAV3, CBARP, CCT6B, CCT8L2, CDC50A, CDC50B, CDH17, CEACAM1, CERT1, CETP, CFHR4, CFTR, CHMP7, CHP1, CHRFAM7A, CHRNA1, CHRNA10, CHRNA2, CHRNA3, CHRNA4, CHRNA5, CHRNA6, CHRNA7, CHRNA9, CHRNB1, CHRNB2, CHRNB3, CHRNB4, CHRND, CHRNE, CHRNG, CLCA1, CLCA2, CLCA4, CLCC1, CLCN1, CLCN2, CLCN3, CLCN4, CLCN5, CLCN6, CLCN7, CLCNKA, CLCNKB, CLDN16, CLDN17, CLDN4, CLIC1, CLIC2, CLIC3, CLIC4, CLIC5, CLIC6, CNGA1, CNGA2, CNGA3, CNGA4, CNGB1, CNGB3, CNIH2, CNIH3, CNNM1, CNNM2, CNNM3, CNNM4, CNTN2, CNTNAP1, CNTNAP2, COG2, COG3, COX10, COX11, COX15, COX17, COX18, COX4I1, COX4I2, COX5A, COX5B, COX6A1, COX6A2, COX6B1, COX6C, COX7A1, COX7A2, COX7A2L, COX7B, COX7B2, COX7C, COX8A, COX8C, COXFA4, COXFA4L2, COXFA4L3, CPLX1, CPLX3, CPNE1, CPNE3, CPNE6, CPNE7, CPT1C, CPTP, CRACR2A, CRH, CRHBP, CRHR1, CRISP1, CSE1L, CTAGE1, CTAGE15, CTAGE4, CTAGE6, CTAGE8, CTAGE9, CTNS, CTSS, CTTN, CTTNBP2NL, CUBN, CUL5, CYB5A, CYBB, CYC1, CYCS, DAPK1, DDI2, DENND5A, DENND5B, DISP1, DLG1, DLG2, DLG3, DLG4, DMAC2L, DMD, DNAJC15, DNAJC19, DNM2, DPP10, DPP6, DRD2, DRD3, DRD4, EBP, EHD3, EIF4ENIF1, EMB, ENSA, EPHB2, EPO, FABP1, FABP3, FGF12, FGF13, FGF14, FHL1, FKBP1A, FKBP1B, FLNA, FLVCR1, FLVCR2, FMR1, FOLR1, FOLR2, FXYD1, FXYD2, FXYD3, FXYD4, FXYD5, FXYD6, FXYD6-FXYD2, FXYD7, GABRA1, GABRA2, GABRA3, GABRA4, GABRA5, GABRA6, GABRB1, GABRB2, GABRB3, GABRD, GABRE, GABRG1, GABRG2, GABRG3, GABRP, GABRQ, GABRR1, GABRR2, GABRR3, GAL, GALR2, GAS6, GC, GEM, GET3, GJA1, GJA10, GJA3, GJA5, GJA8, GJB1, GJB3, GJB7, GJC1, GJC2, GJD2, GJD3, GLRA1, GLRA2, GLRA3, GLRB, GLRX, GLTP, GLTPD2, GM2A, GNB2, GNB5, GOLGA3, GOPC, GPD1L, GPHRA, GPHRB, GPIHBP1, GPLD1, GPM6A, GPR35, GRIA1, GRIA2, GRIA3, GRIA4, GRID1, GRID2, GRIK1, GRIK2, GRIK3, GRIK4, GRIK5, GRIN1, GRIN2A, GRIN2B, GRIN2C, GRIN2D, GRIN3A, GRIN3B, GRM2, GRM3, GRM5, GRM7, GSTM2, GSTO1, HAP1, HCN1, HCN2, HCN3, HCN4, HECW1, HECW2, HERPUD1, HIKESHI, HNRNPA3, HOMER1, HPCA, HPCAL4, HPN, HPX, HRC, HSPA2, HTR3A, HTR3B, HTR3C, HTR3D, HTR3E, HTT, HVCN1, IL1RAPL1, INS, IPO11, IPO13, IPO4, IPO5, IPO7, IPO8, IPO9, ITGAV, ITGB1BP1, ITPR1, ITPR2, ITPR3, JPH1, JPH2, JPH3, JPH4, JSRP1, KCNA1, KCNA10, KCNA2, KCNA3, KCNA4, KCNA5, KCNA6, KCNA7, KCNAB1, KCNAB2, KCNAB3, KCNB1, KCNB2, KCNC1, KCNC2, KCNC3, KCNC4, KCND1, KCND2, KCND3, KCNE1, KCNE2, KCNE3, KCNE4, KCNE5, KCNF1, KCNG1, KCNG2, KCNG3, KCNG4, KCNH1, KCNH2, KCNH3, KCNH4, KCNH5, KCNH6, KCNH7, KCNH8, KCNIP1, KCNIP2, KCNIP3, KCNIP4, KCNJ1, KCNJ10, KCNJ11, KCNJ12, KCNJ13, KCNJ14, KCNJ15, KCNJ16, KCNJ18, KCNJ2, KCNJ3, KCNJ4, KCNJ5, KCNJ6, KCNJ8, KCNJ9, KCNK1, KCNK10, KCNK12, KCNK13, KCNK15, KCNK16, KCNK17, KCNK18, KCNK2, KCNK3, KCNK4, KCNK5, KCNK6, KCNK7, KCNK9, KCNMA1, KCNMB1, KCNMB2, KCNMB3, KCNMB4, KCNN1, KCNN2, KCNN3, KCNN4, KCNQ1, KCNQ2, KCNQ3, KCNQ4, KCNQ5, KCNRG, KCNS1, KCNS2, KCNS3, KCNT1, KCNT2, KCNU1, KCNV1, KCNV2, KCTD7, KIF20A, KIF5B, KLHL24, KMT2A, KPNA1, KPNA2, KPNA3, KPNA4, KPNA5, KPNA6, KPNA7, KPNB1, LASP1, LETM1, LMBRD1, LOC102723475, LOC400499, LOXHD1, LRP1, LRP2, LRP6, LRRC26, LRRC38, LRRC52, LRRC55, LRRC8A, LRRC8B, LRRC8C, LRRC8D, LRRC8E, LRRIQ4, LYNX1, M6PR, MAGT1, MAPK8IP2, MCL1, MCOLN1, MCOLN2, MCOLN3, MCU, MCUB, MEF2C, MFSD2A, MFSD2B, MIA, MIA2, MIA3, MICU1, MICU2, MINK1, MIP, MLC1, MMGT1, MMP9, MPC1, MPC1L, MPC2, MRS2, MT-ATP6, MT-ATP8, MT-CO1, MT-CO2, MT-CO3, MTMR6, MTTP, MYO5A, NALCN, NALF1, NALF2, NCALD, NCS1, NDFIP1, NDFIP2, NECAP1, NECAP2, NEDD4, NEDD4L, NETO1, NETO2, NHERF1, NHERF4, NIPA1, NIPA2, NIPAL1, NIPAL2, NIPAL3, NIPAL4, NIPSNAP2, NLGN1, NLGN2, NLGN3, NMUR2, NNT, NOS1, NOS1AP, NOX1, NOX5, NPC1, NPC1L1, NPC2, NPPA, NPY, NPY2R, NRXN1, NRXN2, NTSR1, NUP155, NUP88, NUP98, NUTF2, NXT1, NXT2, OAZ3, OCA2, OLFM2, OLFM3, OPRL1, OPRM1, OR13F1, OR56A1, OR56A4, OR56A5, OR5T1, ORAI1, ORAI2, ORAI3, OSBP, OSBPL10, OSBPL1A, OSBPL2, OSBPL3, OSBPL5, OSBPL6, OSBPL7, OSBPL8, OSBPL9, OSR1, OTOP1, OTOP2, OTOP3, OTOR, OXA1L, OXSR1, P2RX1, P2RX2, P2RX3, P2RX4, P2RX5, P2RX6, P2RX7, PACSIN2, PACSIN3, PANX1, PANX2, PANX3, PARK7, PCSK9, PCTP, PCYOX1, PDE2A, PDE4B, PDE4D, PDZK1, PEX12, PEX13, PEX14, PEX3, PGAP2, PHPT1, PIAS3, PIEZO1, PIEZO2, PINK1, PIRT, PITPNA, PITPNB, PITPNC1, PITPNM1, PITPNM2, PITPNM3, PKD1, PKD1L1, PKD1L2, PKD1L3, PKD2, PKD2L1, PKD2L2, PKDREJ, PKP2, PLA2G6, PLCG2, PLEKHA8, PLN, PLP2, PLSCR1, PLSCR2, PLSCR3, PLSCR4, PLSCR5, PLTP, PM20D1, PON1, PORCN, PPARG, PPARGC1A, PPBP, PPIF, PRELID1, PRELID2, PRELID3A, PRELID3B, PRF1, PRKACA, PRKCD, PRKCE, PRKCZ, PRKG1, PRNP, PRSS41, PRSS8, PSEN1, PTAFR, PTEN, PTK2B, PTPA, PTPN3, RAB4A, RACK1, RALBP1, RAMP1, RAMP2, RAMP3, RANBP6, RANGRF, RAP1A, RASA1, RASA3, RASGRF1, RASSF9, RBP4, RELN, REM1, REM2, REST, RFT1, RGN, RHAG, RHBG, RHCE, RHCG, RHD, RIPK1, RNF207, RRAD, RTBDN, RUFY1, RYR1, RYR2, RYR3, S100A1, S100A6, SACM1L, SCARB1, SCLT1, SCN10A, SCN11A, SCN1A, SCN1B, SCN2A, SCN2B, SCN3A, SCN3B, SCN4A, SCN4B, SCN5A, SCN7A, SCN8A, SCN9A, SCNN1A, SCNN1B, SCNN1D, SCNN1G, SCP2, SCP2D1, SCRIB, SEC22A, SEC61B, SEC61G, SELENON, SERINC1, SERINC2, SERINC3, SERINC4, SERINC5, SESTD1, SFTPA1, SFXN1, SFXN2, SFXN3, SFXN4, SFXN5, SGK1, SGK2, SGK3, SHANK1, SHANK2, SHANK3, SHISA6, SHISA7, SHISA8, SHISA9, SHROOM2, SIDT1, SIDT2, SLC10A1, SLC10A2, SLC10A3, SLC10A4, SLC10A5, SLC10A6, SLC10A7, SLC11A1, SLC11A2, SLC12A1, SLC12A2, SLC12A3, SLC12A4, SLC12A5, SLC12A6, SLC12A7, SLC12A8, SLC12A9, SLC13A1, SLC13A2, SLC13A3, SLC13A4, SLC13A5, SLC14A1, SLC14A2, SLC15A1, SLC15A2, SLC15A3, SLC15A4, SLC15A5, SLC16A1, SLC16A10, SLC16A11, SLC16A12, SLC16A13, SLC16A14, SLC16A2, SLC16A3, SLC16A4, SLC16A5, SLC16A6, SLC16A7, SLC16A8, SLC16A9, SLC17A1, SLC17A2, SLC17A3, SLC17A4, SLC17A5, SLC17A6, SLC17A7, SLC17A8, SLC17A9, SLC18A1, SLC18A2, SLC18A3, SLC18B1, SLC19A1, SLC19A2, SLC19A3, SLC1A1, SLC1A2, SLC1A3, SLC1A4, SLC1A5, SLC1A6, SLC1A7, SLC20A1, SLC20A2, SLC22A1, SLC22A10, SLC22A11, SLC22A12, SLC22A13, SLC22A14, SLC22A15, SLC22A16, SLC22A17, SLC22A2, SLC22A23, SLC22A24, SLC22A25, SLC22A3, SLC22A31, SLC22A4, SLC22A5, SLC22A6, SLC22A7, SLC22A8, SLC22A9, SLC23A1, SLC23A2, SLC23A3, SLC24A1, SLC24A2, SLC24A3, SLC24A4, SLC24A5, SLC25A1, SLC25A10, SLC25A11, SLC25A12, SLC25A13, SLC25A14, SLC25A15, SLC25A16, SLC25A17, SLC25A18, SLC25A19, SLC25A2, SLC25A20, SLC25A21, SLC25A22, SLC25A23, SLC25A24, SLC25A25, SLC25A26, SLC25A27, SLC25A28, SLC25A29, SLC25A3, SLC25A30, SLC25A31, SLC25A32, SLC25A33, SLC25A34, SLC25A35, SLC25A36, SLC25A37, SLC25A38, SLC25A39, SLC25A4, SLC25A40, SLC25A41, SLC25A42, SLC25A43, SLC25A44, SLC25A45, SLC25A47, SLC25A48, SLC25A5, SLC25A51, SLC25A52, SLC25A53, SLC25A6, SLC26A1, SLC26A11, SLC26A2, SLC26A3, SLC26A4, SLC26A5, SLC26A6, SLC26A7, SLC26A8, SLC26A9, SLC27A1, SLC27A2, SLC27A4, SLC27A5, SLC27A6, SLC28A1, SLC28A2, SLC28A3, SLC29A1, SLC29A2, SLC29A3, SLC29A4, SLC2A1, SLC2A10, SLC2A11, SLC2A12, SLC2A13, SLC2A14, SLC2A2, SLC2A3, SLC2A4, SLC2A5, SLC2A6, SLC2A7, SLC2A8, SLC2A9, SLC30A1, SLC30A10, SLC30A2, SLC30A3, SLC30A4, SLC30A5, SLC30A6, SLC30A7, SLC30A8, SLC30A9, SLC31A1, SLC31A2, SLC32A1, SLC33A1, SLC33A2, SLC34A1, SLC34A2, SLC34A3, SLC35A1, SLC35A2, SLC35A3, SLC35A4, SLC35A5, SLC35B1, SLC35B2, SLC35B3, SLC35B4, SLC35C1, SLC35D1, SLC35D2, SLC35D3, SLC35D4, SLC35F1, SLC35F2, SLC35F3, SLC35F4, SLC35F6, SLC35G1, SLC35G2, SLC35G3, SLC35G4, SLC35G5, SLC35G6, SLC36A1, SLC36A2, SLC36A3, SLC36A4, SLC37A1, SLC37A2, SLC37A3, SLC37A4, SLC38A1, SLC38A10, SLC38A11, SLC38A2, SLC38A3, SLC38A4, SLC38A5, SLC38A6, SLC38A7, SLC38A8, SLC38A9, SLC39A1, SLC39A10, SLC39A11, SLC39A12, SLC39A13, SLC39A14, SLC39A2, SLC39A3, SLC39A4, SLC39A5, SLC39A6, SLC39A7, SLC39A8, SLC39A9, SLC3A1, SLC3A2, SLC40A1, SLC41A1, SLC41A2, SLC41A3, SLC43A1, SLC43A2, SLC44A1, SLC44A2, SLC44A3, SLC44A4, SLC44A5, SLC45A1, SLC45A2, SLC45A3, SLC45A4, SLC46A1, SLC46A2, SLC47A1, SLC47A2, SLC48A1, SLC4A1, SLC4A10, SLC4A11, SLC4A2, SLC4A3, SLC4A4, SLC4A5, SLC4A7, SLC4A8, SLC4A9, SLC50A1, SLC51A, SLC51B, SLC52A1, SLC52A2, SLC52A3, SLC5A1, SLC5A10, SLC5A11, SLC5A12, SLC5A2, SLC5A3, SLC5A4, SLC5A5, SLC5A6, SLC5A7, SLC5A8, SLC5A9, SLC60A1, SLC60A2, SLC61A1, SLC66A1, SLC67A1, SLC67A2, SLC6A1, SLC6A11, SLC6A12, SLC6A13, SLC6A14, SLC6A15, SLC6A16, SLC6A17, SLC6A18, SLC6A19, SLC6A2, SLC6A20, SLC6A3, SLC6A4, SLC6A5, SLC6A6, SLC6A7, SLC6A8, SLC6A9, SLC71A1, SLC71A2, SLC75A1, SLC7A1, SLC7A10, SLC7A11, SLC7A13, SLC7A14, SLC7A2, SLC7A3, SLC7A4, SLC7A5, SLC7A6, SLC7A7, SLC7A8, SLC7A9, SLC8A1, SLC8A2, SLC8A3, SLC8B1, SLC9A1, SLC9A2, SLC9A3, SLC9A4, SLC9A5, SLC9A6, SLC9A7, SLC9A8, SLC9A9, SLC9B1, SLC9B2, SLC9C1, SLC9C2, SLC9D1, SLCO1A2, SLCO1B1, SLCO1B3, SLCO1C1, SLCO2A1, SLCO2B1, SLCO3A1, SLCO4A1, SLCO4C1, SLCO5A1, SLCO6A1, SLMAP, SLN, SMDT1, SNAP25, SNCA, SNF8, SNTA1, SNUPN, SPNS1, SPNS2, SPNS3, SPZ1, SRI, STAC, STAC3, STAR, STARD10, STARD3, STARD4, STARD5, STARD7, STEAP1, STEAP2, STIM1, STIM2, STIMATE, STK39, STOM, STRA6, STRIT1, STX1A, STX7, STX8, STXBP5, SUMO1, SURF1, SV2A, SV2B, SV2C, SVOP, SVOPL, SYN1, SYNGR3, TAP1, TAP2, TAPBP, TCAF1, TCAF2, TCIRG1, TCOF1, TESC, TF, TFR2, TFRC, THADA, TIMM10, TIMM10B, TIMM13, TIMM17A, TIMM17B, TIMM22, TIMM23, TIMM23B, TIMM8B, TIMM9, TIPE3, TLR9, TMC1, TMC2, TMCO1, TMEM109, TMEM144, TMEM150C, TMEM175, TMEM184A, TMEM184B, TMEM184C, TMEM37, TMEM38A, TMEM38B, TMEM44, TMEM63C, TMPRSS3, TMSB4X, TNNI3, TNPO1, TNPO2, TNPO3, TOMM20, TOMM20L, TOMM22, TOMM40, TOMM40L, TOMM5, TOMM7, TOMM70, TPCN1, TPCN2, TRAPPC10, TRDN, TRIAP1, TRPA1, TRPC1, TRPC3, TRPC4, TRPC4AP, TRPC5, TRPC6, TRPC7, TRPM1, TRPM2, TRPM3, TRPM4, TRPM5, TRPM6, TRPM7, TRPM8, TRPV1, TRPV2, TRPV3, TRPV4, TRPV5, TRPV6, TSNAX, TSPAN13, TSPO, TTPA, TTYH1, TTYH2, TTYH3, TUSC3, TWIST1, UBQLN1, UCP1, UCP2, UCP3, USO1, UTRN, VAMP2, VAMP8, VDAC1, VDAC2, VDAC3, VLDLR, VPS26A, VPS26B, VPS26C, VPS29, VPS35, VPS9D1, VTI1B, VWC2, VWC2L, WNK1, WNK2, WNK3, WNK4, WWP2, XK, XPO1, XPO5, XPO6, XPR1, YWHAE, YWHAH, ZACN, ZDHHC13, ZDHHC17, ZFYVE16
Column: thnov11p5028s8.xlsx-Sheet1-Table_S6_Transporter_genes
Caption: Supplementary table 6  Click here for additional data file

Genes (206): ABCA1, ABCA12, ABCA7, ABCC11, ABCD3, ABCG1, ABCG2, ADRA2A, AHNAK, ANK3, AP3B2, AP3S1, APP, AQP1, ASIC3, ATP1A1, ATP2A3, ATP2C2, ATP6AP1, ATP6V0A1, ATP6V0D1, ATP6V0E1, ATP6V1B2, ATP6V1C2, ATP6V1D, ATP9B, BEST4, BSG, C2CD2L, CACNA1A, CACNA1D, CACNB4, CALCRL, CALM1, CATSPER2, CATSPERB, CDC50B, CETP, CLCN6, CLDN16, CLIC1, CLIC4, CNNM4, COG3, COX17, COX4I1, COX6C, COX7A2, COX7A2L, COX7C, CPLX1, CUBN, CYBB, DISP1, DLG3, DNAJC19, DNM2, DRD4, EHD3, EIF4ENIF1, FABP3, FGF12, FLVCR2, FOLR2, GABRA3, GABRA4, GABRB1, GABRR1, GLRX, GM2A, GPIHBP1, GPLD1, GRIA4, GRIK4, GRIN2D, GRIN3B, HAP1, HERPUD1, HSPA2, ITPR3, JPH2, KCNA7, KCNC4, KCNE1, KCNIP4, KCNJ5, KCNK1, KCNMB3, KCNT1, LMBRD1, LOXHD1, LRRC8A, MAPK8IP2, MRS2, NCS1, NDFIP2, NECAP2, NIPAL3, NOS1AP, NPC2, NRXN2, OSR1, OXSR1, PCTP, PDE4D, PHPT1, PKD1L2, PKD2, PORCN, PPARG, PTK2B, PTPN3, RAP1A, RGN, RHCG, RRAD, RYR1, S100A6, SCARB1, SCN11A, SCN1B, SCN4B, SCN9A, SEC61G, SFXN3, SGK2, SLC10A3, SLC11A1, SLC16A1, SLC16A10, SLC16A3, SLC16A4, SLC17A5, SLC18B1, SLC19A2, SLC1A1, SLC1A3, SLC20A1, SLC22A11, SLC22A23, SLC23A1, SLC23A2, SLC25A18, SLC25A19, SLC25A20, SLC25A27, SLC25A30, SLC25A33, SLC25A35, SLC25A36, SLC25A4, SLC25A40, SLC25A43, SLC26A11, SLC26A6, SLC27A4, SLC28A1, SLC2A1, SLC2A12, SLC2A3, SLC2A5, SLC2A8, SLC2A9, SLC35A2, SLC35F2, SLC37A2, SLC38A3, SLC38A9, SLC39A14, SLC40A1, SLC44A3, SLC44A5, SLC45A3, SLC45A4, SLC4A11, SLC4A7, SLC5A11, SLC60A1, SLC60A2, SLC6A17, SLC6A2, SLC6A6, SLC6A8, SLC7A4, SLC9A3, SLC9A9, SLCO2A1, SLCO2B1, SLCO4A1, SRI, STAC3, STIM2, TAP1, TAPBP, TCAF2, TMCO1, TMEM109, TMEM38B, TOMM7, TRPV4, TRPV6, TSPAN13, VTI1B, WNK3, WWP2, XK
Column: thnov11p5028s8.xlsx-Sheet1-Unnamed_5
Caption: Supplementary table 6  Click here for additional data file

Genes (23): ABHD6, ATP1B1, CLIC1, CRHBP, DRD4, EHD3, FGF12, GPIHBP1, HAP1, HSPA2, JPH2, KCNK1, NECAP2, PITPNC1, SCN7A, SLC16A5, SLC26A6, SLC2A3, SLC38A3, SLC39A14, SLC6A8, SV2B, TAP1
Column: thnov11p5028s8.xlsx-Sheet1-Unnamed_6; thnov11p5028s8.xlsx-Sheet2-Unnamed_7
Caption: Supplementary table 6  Click here for additional data file

Genes (212): ABCA1, ABCA12, ABCA7, ABCC11, ABCD3, ABCG1, ABCG2, ABHD6, ADRA2A, AHNAK, ANK3, AP3B2, AP3S1, APP, AQP1, ASIC3, ATP1A1, ATP1B1, ATP2A3, ATP2C2, ATP6AP1, ATP6V0A1, ATP6V0D1, ATP6V0E1, ATP6V1B2, ATP6V1C2, ATP6V1D, ATP9B, BEST4, BSG, C2CD2L, CACNA1A, CACNA1D, CACNB4, CALCRL, CALM1, CATSPER2, CATSPERB, CDC50B, CETP, CLCN6, CLDN16, CLIC1, CLIC4, CNNM4, COG3, COX17, COX4I1, COX6C, COX7A2, COX7A2L, COX7C, CPLX1, CRHBP, CUBN, CYBB, DISP1, DLG3, DNAJC19, DNM2, DRD4, EHD3, EIF4ENIF1, FABP3, FGF12, FLVCR2, FOLR2, GABRA3, GABRA4, GABRB1, GABRR1, GLRX, GM2A, GPIHBP1, GPLD1, GRIA4, GRIK4, GRIN2D, GRIN3B, HAP1, HERPUD1, HSPA2, ITPR3, JPH2, KCNA7, KCNC4, KCNE1, KCNIP4, KCNJ5, KCNK1, KCNMB3, KCNT1, LMBRD1, LOXHD1, LRRC8A, MAPK8IP2, MRS2, NCS1, NDFIP2, NECAP2, NIPAL3, NOS1AP, NPC2, NRXN2, OSR1, OXSR1, PCTP, PDE4D, PHPT1, PITPNC1, PKD2, PORCN, PPARG, PTK2B, PTPN3, RAP1A, RGN, RHCG, RRAD, RYR1, S100A6, SCARB1, SCN11A, SCN1B, SCN4B, SCN7A, SCN9A, SEC61G, SFXN3, SGK2, SLC10A3, SLC11A1, SLC16A1, SLC16A10, SLC16A3, SLC16A4, SLC16A5, SLC17A5, SLC18B1, SLC19A2, SLC1A1, SLC1A3, SLC20A1, SLC22A11, SLC22A23, SLC23A1, SLC23A2, SLC25A18, SLC25A19, SLC25A20, SLC25A27, SLC25A30, SLC25A33, SLC25A35, SLC25A36, SLC25A4, SLC25A40, SLC25A43, SLC26A11, SLC26A6, SLC27A4, SLC28A1, SLC2A1, SLC2A12, SLC2A3, SLC2A5, SLC2A8, SLC2A9, SLC35A2, SLC35F2, SLC37A2, SLC38A3, SLC38A9, SLC39A14, SLC40A1, SLC44A3, SLC44A5, SLC45A3, SLC45A4, SLC4A11, SLC4A7, SLC5A11, SLC60A1, SLC60A2, SLC6A17, SLC6A2, SLC6A6, SLC6A8, SLC7A4, SLC9A3, SLC9A9, SLCO2A1, SLCO2B1, SLCO4A1, SRI, STAC3, STIM2, SV2B, TAP1, TAPBP, TCAF2, TMCO1, TMEM109, TMEM38B, TOMM7, TRPV4, TRPV6, TSPAN13, VTI1B, WNK3, WWP2, XK
Column: thnov11p5028s8.xlsx-Sheet2-Table_S6_Transporter_genes; thnov11p5028s8.xlsx-Sheet2-Unnamed_2
Caption: Supplementary table 6  Click here for additional data file

Genes (205): ABCA1, ABCA12, ABCA7, ABCC11, ABCD3, ABCG1, ABCG2, ADRA2A, AHNAK, ANK3, AP3B2, AP3S1, APP, AQP1, ASIC3, ATP1A1, ATP2A3, ATP2C2, ATP6AP1, ATP6V0A1, ATP6V0D1, ATP6V0E1, ATP6V1B2, ATP6V1C2, ATP6V1D, ATP9B, BEST4, BSG, C2CD2L, CACNA1A, CACNA1D, CACNB4, CALCRL, CALM1, CATSPER2, CATSPERB, CDC50B, CETP, CLCN6, CLDN16, CLIC1, CLIC4, CNNM4, COG3, COX17, COX4I1, COX6C, COX7A2, COX7A2L, COX7C, CPLX1, CUBN, CYBB, DISP1, DLG3, DNAJC19, DNM2, DRD4, EHD3, EIF4ENIF1, FABP3, FGF12, FLVCR2, FOLR2, GABRA3, GABRA4, GABRB1, GABRR1, GLRX, GM2A, GPIHBP1, GPLD1, GRIA4, GRIK4, GRIN2D, GRIN3B, HAP1, HERPUD1, HSPA2, ITPR3, JPH2, KCNA7, KCNC4, KCNE1, KCNIP4, KCNJ5, KCNK1, KCNMB3, KCNT1, LMBRD1, LOXHD1, LRRC8A, MAPK8IP2, MRS2, NCS1, NDFIP2, NECAP2, NIPAL3, NOS1AP, NPC2, NRXN2, OSR1, OXSR1, PCTP, PDE4D, PHPT1, PKD2, PORCN, PPARG, PTK2B, PTPN3, RAP1A, RGN, RHCG, RRAD, RYR1, S100A6, SCARB1, SCN11A, SCN1B, SCN4B, SCN9A, SEC61G, SFXN3, SGK2, SLC10A3, SLC11A1, SLC16A1, SLC16A10, SLC16A3, SLC16A4, SLC17A5, SLC18B1, SLC19A2, SLC1A1, SLC1A3, SLC20A1, SLC22A11, SLC22A23, SLC23A1, SLC23A2, SLC25A18, SLC25A19, SLC25A20, SLC25A27, SLC25A30, SLC25A33, SLC25A35, SLC25A36, SLC25A4, SLC25A40, SLC25A43, SLC26A11, SLC26A6, SLC27A4, SLC28A1, SLC2A1, SLC2A12, SLC2A3, SLC2A5, SLC2A8, SLC2A9, SLC35A2, SLC35F2, SLC37A2, SLC38A3, SLC38A9, SLC39A14, SLC40A1, SLC44A3, SLC44A5, SLC45A3, SLC45A4, SLC4A11, SLC4A7, SLC5A11, SLC60A1, SLC60A2, SLC6A17, SLC6A2, SLC6A6, SLC6A8, SLC7A4, SLC9A3, SLC9A9, SLCO2A1, SLCO2B1, SLCO4A1, SRI, STAC3, STIM2, TAP1, TAPBP, TCAF2, TMCO1, TMEM109, TMEM38B, TOMM7, TRPV4, TRPV6, TSPAN13, VTI1B, WNK3, WWP2, XK
Column: thnov11p5028s8.xlsx-Sheet2-Unnamed_6
Caption: Supplementary table 6  Click here for additional data file

Genes (1159): ABAT, ABCA1, ABCA12, ABCA8, ABCC2, ABCD3, ABCG2, ACE, ACE2, ACOT7, ACOX2, ACOXL, ACTA2, ACTG2, ACVR1, ACVR1B, ACVR2A, ACVR2B, ACVRL1, ADA, ADAM12, ADAM2, ADAM9, ADAMTS13, ADAMTS6, ADAP2, ADCY3, ADCY7, ADGRG6, ADGRL3, ADIPOQ, ADM, ADORA2B, ADRA1A, ADRB2, ADRB3, AFF2, AFF3, AGER, AGL, AGPAT5, AGT, AGTR1, AGTR2, AGTRAP, AHSG, AIF1, AKR7A2, AKT1, ALDH1A1, ALDH4A1, ALDOA, ALOX5, AMBP, AMD1, ANAPC4, ANGPT1, ANGPT2, ANGPTL2, ANKRD10, ANKRD37, ANO1, ANPEP, ANTXR1, ANXA4, ANXA5, AOX1, APEX1, APLN, APLP2, APMAP, APOA1, APOB, APOD, APOE, APOH, APOL5, AQP1, AQP9, AR, ARFIP1, ARHGAP45, ARHGEF16, ARHGEF4, ARID3A, ARMS2, ARNT, ARNT2, ARRDC3, ASB2, ASCL2, ASTE1, ATAD3B, ATF3, ATP1A1, ATP2C2, ATP6AP2, ATP8B4, B2M, B4GALT5, BACH1, BAD, BCAP29, BCAR3, BCL2, BCL2A1, BCL6, BCORL1, BDKRB2, BHLHE40, BHLHE41, BIN1, BIN2, BMAL1, BMP1, BMP5, BMPER, BMPR2, BMX, BNC2, BOK, BTC, BTG2, BTNL9, C1orf21, C3, C4BPB, C5orf46, C8orf58, CA10, CA4, CADM3, CALCA, CALM1, CALR, CAMSAP2, CAPN10, CAPN11, CAPN6, CASK, CASP1, CASP3, CATSPER2, CBLB, CBLC, CBR1, CBS, CCDC102B, CCDC171, CCDC183, CCDC47, CCDC50, CCK, CCL13, CCL2, CCL3, CCL5, CCL8, CCN1, CCN2, CCND2, CCNT1, CCR2, CCR5, CCR7, CCSAP, CD14, CD247, CD248, CD28, CD4, CD40LG, CDA, CDCP1, CDH1, CDH11, CDH5, CDK7, CDKN1B, CDKN1C, CDO1, CDX1, CEBPA, CEMIP, CETP, CFB, CFD, CFH, CFHR1, CFI, CGA, CGB1, CGB2, CGB3, CGB8, CHD1L, CHKA, CHN1, CIMAP1B, CLC, CLDN1, CLDN16, CLDN3, CLDN5, CLIC3, CLIC4, CLIC5, CLU, CMA1, CNNM4, CNOT10, COASY, COL17A1, COL18A1, COL1A1, COL1A2, COL21A1, COL2A1, COL3A1, COL4A1, COL4A2, COL4A3, COL4A4, COL4A5, COL4A6, COL5A1, COL6A1, COL6A2, COL6A3, COMT, CORIN, CORO2A, CORO6, CP, CPAMD8, CPB2, CPS1, CRH, CRHBP, CRHR1, CRHR2, CRIP2, CRP, CSF1, CSF2, CSHL1, CSNK2A2, CST3, CST6, CTBP2, CTLA4, CTRL, CTSC, CTSG, CX3CR1, CXCL1, CXCL10, CXCL14, CXCL8, CXCL9, CXCR1, CXCR2, CXCR6, CYB561, CYB5R1, CYBA, CYBB, CYP11A1, CYP11B1, CYP11B2, CYP19A1, CYP1A1, CYP1B1, CYP26A1, CYP2J2, CYSLTR1, CYTL1, DCP2, DDAH1, DDIT4, DDR1, DDX17, DDX3X, DEFA1, DEFA1B, DEFA3, DERL3, DHFR, DIO2, DLX4, DLX5, DMWD, DNAH11, DNAJC3, DNM2, DOCK4, DPT, DPY19L4, DPYSL3, DRD4, DSP, DTNB, DTYMK, DUSP1, DUSP5, DYNC2I1, EBI3, ECE1, EDN1, EDNRA, EDNRB, EFHD1, EFNB1, EFR3B, EGF, EGFL6, EGFL7, EGFR, EGLN1, EGLN3, EIF4B, ELANE, ELF3, ELL2, ELN, ENG, ENPEP, ENPP1, ENPP2, ENTPD1, EPB42, EPHB2, EPHX1, EPHX2, EPS8L1, ERAP1, ERAP2, ERBB4, ERCC2, EREG, ERGIC1, ERMARD, ERO1A, ERRFI1, ERVW-1, ESR1, ESR2, EZR, F10, F11, F12, F13A1, F13B, F2, F2R, F2RL2, F2RL3, F3, F5, F7, F8, F9, FABP4, FAM111A, FAM120A, FAM120AOS, FAM184A, FAM234B, FANCE, FAP, FAS, FASLG, FBLN5, FBN1, FBN2, FBXL16, FBXO9, FCER1G, FCGR2B, FCGR3A, FCRLB, FDX1, FERMT1, FGA, FGB, FGF1, FGF2, FGF4, FGF7, FGFR3, FGFR4, FKBP2, FKBP4, FKBP5, FLNA, FLNB, FLT1, FLT4, FLVCR2, FMNL1, FMOD, FN1, FOLR2, FOS, FOSB, FSHR, FST, FSTL3, FXYD3, FZD10, FZD4, GABRE, GADD45A, GADD45G, GALE, GALNT11, GAP43, GAPDH, GASK1B, GATA3, GATM, GBA1, GCLM, GCM1, GDF10, GDF15, GDPD3, GFOD2, GGCX, GH1, GH2, GHR, GHRL, GLDN, GLIS3, GLRX, GM2A, GNA11, GNAQ, GNAS, GNB3, GNG11, GOT1, GP1BA, GP6, GPIHBP1, GPNMB, GPR155, GPT2, GPX3, GREB1, GREM2, GRK3, GRK4, GRN, GRPEL2, GSE1, GSTA3, GSTM1, GSTP1, GSTT1, GUCA2A, GUCY1A1, GUCY1B1, H2AC6, HACL2, HADHA, HADHB, HAPLN1, HBB, HBEGF, HBG1, HECW1, HECW2, HERC2, HES1, HEXB, HGF, HGFAC, HGS, HIF1A, HIGD1B, HILPDA, HK2, HLA-A, HLA-B, HLA-C, HLA-DPA1, HLA-DQA1, HLA-DQB1, HLA-DRA, HLA-DRB1, HLA-E, HLA-F, HLA-G, HLF, HMGB3, HMOX1, HMOX2, HP, HPCAL1, HPN, HPSE, HSD11B2, HSD17B1, HSD3B1, HSP90AA1, HSPA1A, HSPA4, HSPA6, HSPB1, HTR2A, HTRA1, HTRA3, HTRA4, ICA1, ICAM1, IDE, IDO1, IER3, IER5, IFNG, IFNGR1, IFNGR2, IGF1, IGF1R, IGF2, IGFBP1, IGFBP3, IGFBP5, IGFBP7, IGSF3, IGSF6, IGSF8, IL10, IL10RA, IL12B, IL13, IL13RA2, IL18, IL1A, IL1B, IL1R1, IL1R2, IL1RAP, IL1RN, IL2, IL2RA, IL2RG, IL3, IL33R, IL3RA, IL4, IL4R, IL5, IL5RA, IL6, IL6R, IL6ST, IL9R, ING1, INHA, INHBA, INHBB, INHBC, INS, INSIG1, INSL4, INSL6, INSR, IQGAP1, IRS1, ISL1, ITCH, ITGA2B, ITGA5, ITGAM, ITGB3, ITPR3, ITPRID2, JAG1, JAK1, JAK2, JUNB, JUP, KCNA5, KCNK3, KDM3A, KDR, KIAA1217, KIF27, KIF2A, KIR2DL1, KIR2DL3, KIR2DL4, KIR3DL1, KIR3DL2, KIR3DL3, KISS1, KIT, KITLG, KL, KLF4, KLHL3, KLHL8, KLK2, KLKB1, KLRD1, KNG1, KRT15, KRT19, KRT6A, KRT81, KYNU, LAD1, LAIR2, LAMA1, LAMA2, LAMA5, LAMB1, LAMC3, LCP1, LDHA, LDHB, LEP, LEPR, LEPROTL1, LGALS1, LGALS13, LGALS14, LGALS8, LHB, LILRB2, LIMCH1, LIMD1, LIPC, LIPE, LITAF, LMAN1, LNPEP, LONRF1, LONRF2, LPA, LPL, LRG1, LRIF1, LRP8, LRRC1, LRTM2, LSS, LTA, LTBP1, LTF, LY6G6C, LYN, LYPD3, LYPD5, LYPLA1, LYVE1, LYZ, MAF, MAFF, MAGEA4, MALL, MAN1C1, MAP1LC3C, MAP7, MAPK1, MAPK3, MAPK8, MAS1, MBD2, MBL2, MCF2L, MET, MFAP5, MFF, MFGE8, MGA, MIA3, MID1, MIF, MLPH, MME, MMP1, MMP10, MMP11, MMP12, MMP13, MMP14, MMP15, MMP16, MMP17, MMP2, MMP3, MMP7, MMP8, MMP9, MMRN1, MORC4, MPO, MRS2, MRTFB, MS4A15, MS4A4A, MSC, MSRB1, MTA1, MTHFD1L, MTHFR, MTMR4, MTSS2, MUC1, MXI1, MXRA5, MYC, MYH3, MYO1A, MYO7B, MYOF, NAMPT, NAV3, NBPF3, NCF2, NCMAP, NDN, NDRG1, NEB, NECTIN4, NEDD4, NEDD4L, NEDD9, NEK11, NES, NEURL1, NFIL3, NFKB1, NIM1K, NLRP2, NNAT, NNMT, NOD2, NOS1, NOS2, NOS3, NOSIP, NOX4, NPHS1, NPL, NPNT, NPPA, NPY, NQO1, NR1H2, NR2F1, NR3C1, NR3C2, NR4A2, NRCAM, NREP, NRIP1, NRP1, NRP2, NT5E, NTF4, NTRK2, NUCB2, OBSCN, OCRL, OLAH, OLFML3, OLR1, OPRK1, OSBPL3, OSMR, OXTR, P3H2, P4HA1, PAK3, PALLD, PAM, PAMR1, PAPPA, PAPPA2, PAPSS2, PARP6, PCDH17, PCOLCE, PDCD4, PDE4D, PDGFB, PDGFD, PDGFRA, PDIA3, PDLIM2, PDLIM4, PDPN, PDXK, PF4, PFKP, PGF, PHLDB1, PHYHIP, PHYHIPL, PIK3AP1, PIK3CB, PIK3R1, PIK3R3, PIR, PJA1, PKM, PKNOX2, PKP2, PLAAT3, PLAC1, PLAT, PLAU, PLAUR, PLCG1, PLCG2, PLCL2, PLEC, PLEKHA6, PLG, PLIN2, PLTP, PLXNC1, PMAIP1, PMEL, PMP22, PNCK, POMC, PON1, POR, PPARA, PPARG, PPBP, PPL, PPME1, PPP1R16B, PPP1R3B, PRCP, PREP, PREX1, PRG2, PRKAR1A, PRKCQ, PRKD3, PRKDC, PROC, PROCR, PROK1, PROM1, PROS1, PROZ, PRRG1, PRRX1, PRSS8, PSG1, PSG11, PSG2, PSG3, PSG6, PSG8, PSG9, PTGER2, PTGES3, PTGIR, PTGS1, PTGS2, PTPN3, PTPRD, PTPRU, PTX3, PYGM, QKI, QPCT, QSOX1, RAB15, RAB17, RAB25, RADX, RAMP2, RANBP17, RARRES2, RASA1, RASEF, RASGRF1, RASL12, RASSF1, RASSF7, RBBP6, RBP4, RCAN1, RDH13, RELA, REN, RENBP, RFK, RFLNB, RGL1, RGS10, RGS2, RIMS3, RIOK2, RNF128, RNF2, ROBO4, ROCK2, RPS17, RPS6KA5, RPS6KB1, RRM2, RXRA, S100A14, S100A6, S100A8, S100B, S1PR1, SAPCD2, SASH1, SBSPON, SCARB1, SCARF1, SCD, SCN9A, SCNN1A, SCNN1B, SCNN1D, SCNN1G, SEC23A, SELE, SELENOP, SELL, SELP, SEMA3G, SEMA4C, SEMA6A, SEMA7A, SERPINA3, SERPINA5, SERPINB8, SERPINB9, SERPINC1, SERPIND1, SERPINE1, SERPINF1, SFN, SFXN3, SH3BGRL, SH3BP5, SH3PXD2A, SH3TC2, SHC1, SHPRH, SIGLEC6, SIPA1L1, SLAMF1, SLC11A1, SLC16A1, SLC16A10, SLC16A3, SLC19A3, SLC1A1, SLC1A5, SLC20A1, SLC22A3, SLC22A5, SLC23A2, SLC25A27, SLC25A35, SLC26A2, SLC26A6, SLC27A2, SLC2A1, SLC2A3, SLC35F2, SLC39A6, SLC39A8, SLC44A3, SLC60A1, SLC60A2, SLC6A4, SLC6A8, SLC7A4, SLC7A7, SLC9A3, SLCO2A1, SLCO2B1, SLCO4A1, SLIT2, SLITRK4, SMARCA1, SMPDL3A, SNX10, SNX29, SOCS3, SOCS6, SOD1, SOD2, SOD3, SOX7, SPAG4, SPARC, SPINK5, SPON1, SPP1, SPTLC3, SRC, SREBF1, SRI, SRPX, SRPX2, ST13, ST8SIA4, STAT1, STAT3, STAT5A, STBD1, STC2, STEAP4, STK24, STOX1, STS, STUB1, STXBP3, SULF1, SWAP70, SYDE1, SYNPO2L, SYT16, SYT17, TAC1, TAC3, TACR1, TACR2, TACR3, TAGLN, TAP1, TAP2, TAPBP, TARBP1, TBXA2R, TBXAS1, TCEAL2, TCF19, TCF21, TCL1B, TDO2, TECR, TEK, TESK2, TET3, TFAP2A, TFDP2, TFPI, TGFA, TGFB1, TGFB2, TGFB3, TGFBR1, TGFBR2, TGFBR3, TGOLN2, TH, THBD, THBS1, THY1, TIAM1, TIMP1, TIMP2, TIMP3, TIMP4, TKT, TLCD5, TLR2, TLR3, TLR4, TM9SF2, TMC1, TMEM139, TMEM141, TMEM168, TMEM176A, TMEM178A, TMEM38B, TMEM45A, TNF, TNFAIP2, TNFRSF11B, TNFRSF1A, TNFRSF1B, TNFRSF8, TNFSF10, TNFSF12, TNR, TP53, TPBG, TPCN1, TPI1, TPP1, TREM1, TREML2, TRIM14, TRIM24, TRIM29, TRIM45, TRIM58, TRIP10, TRPV6, TSHR, TSNARE1, TSPAN12, TUBA4A, TXNRD1, TYRO3, UACA, UBR1, ULBP1, USP33, UTS2, VCAM1, VCAN, VDR, VEGFA, VEGFB, VEGFC, VEGFD, VIM, VPS13B, VSIG4, VTCN1, VWF, VXN, WDR59, WFDC1, WFS1, WLS, WNT2, WNT5A, WWP1, WWP2, XRCC1, YIPF4, YOD1, ZBTB16, ZBTB20, ZC2HC1A, ZCCHC2, ZFAND5, ZNF114, ZNF117, ZNF175, ZNF185, ZNF44, ZNF554, ZNF555, ZNF614, ZNF83
Column: thnov11p5028s6.xlsx-Sheet2-Table_S4_PE-associated_genes_curated_from_literature
Caption: Supplementary table 4  Click here for additional data file

Paper: PMC7978310 (part 3 of 6)
